Paper: PMC12291262 (part 1 of 2)
Source: Rummagene, which extracts columns of genes from supplementary tables. Genes are given as human symbols even where the study used another organism, and not in the table's order.

Column: 40478_2025_2077_MOESM3_ESM.xlsx-AstrocyteProteins-Measured_in_SD_temporal_cortex_proteome_and_used_for_cell_type-specific_iBAQ_analysis_n_53
Genes (53): PRODH, PHYHD1, HKDC1, ENTPD2, CD38, PLIN4, SLC7A10, ADGRV1, HP, LAMA1, PYGM, AQP4, ACSBG1, COLEC12, SOD3, SERPINA3, F3, LAMB2, CLDN5, ALDH4A1, CYP4F11, SDC4, ACSS3, GPC5, GFAP, GGT5, AGT, GSTM5, CGNL1, ACSS1, SLC14A1, COL1A2, ETNPPL, RGS20, AHNAK, GJA1, MGST1, ALDH1L1, FGFR3, P2RY1, ITGB4, PCK1, SLC7A11, RLBP1, BBOX1, GJB6, SLC25A18, ACOX2, SLC39A12, MLC1, ATP1A2, SLC1A2, LGALS3

Column: 40478_2025_2077_MOESM3_ESM.xlsx-AstrocyteProteins-Measured_in_SD_dentate_gyrus_proteome_and_used_for_cell_type-specific_iBAQ_analysis_n_19
Genes (19): ACSBG1, AIFM3, ACOX2, CD44, IRAG1, FGFR3, CD38, CYP4F11, SDC4, AQP4, SLC14A1, F3, TNC, SLC25A18, GPC5, ETNPPL, ANGPTL4, PHYHD1, PRODH

Column: 40478_2025_2077_MOESM3_ESM.xlsx-MicroglialProteins-Measured_in_SD_temporal_cortex_proteome_and_used_for_cell_type-specific_iBAQ_analysis_n_58
Genes (58): LPCAT2, PLBD1, FGD2, C1QA, TMEM119, ALPK1, PLCB2, APBB1IP, CD74, FGG, MX2, MYOF, FCGR1A, ITGAX, PTPRC, ABCC4, ALOX5AP, SERPINA1, ARHGDIB, CYTH4, FCER1G, CYBB, PALD1, GAB3, NCKAP1L, RPGRIP1, GIMAP1, LCP1, FGA, RHAG, FCGR3B, ITGAM, HSPA6, C3, SCIN, HK2, SIPA1, LILRB5, CD14, ARPC1B, DEF6, SLC2A5, A2M, HCLS1, SLCO2B1, TBXAS1, CLIC1, GIMAP4, ITGB2, LYZ, MNDA, P2RY12, FCGBP, LGALS9, C1QB, ARHGAP25, C1QC, RAB32

Column: 40478_2025_2077_MOESM3_ESM.xlsx-MicroglialProteins-Measured_in_SD_dentate_gyrus_proteome_and_used_for_cell_type-specific_iBAQ_analysis_n_45
Genes (45): HCLS1, LPCAT2, INPP5D, SYK, C3, ITGB2, LCP1, SH3TC1, TBXAS1, PRAM1, RNASET2, ALOX5AP, ITGAL, C1QB, COL8A2, CD14, TLR2, C1QC, FCGBP, CTSZ, DOCK2, FCGR1A, APBB1IP, CSF3R, TGFBI, ITGAX, IKBKE, PTPRC, RGS10, SLC2A5, NCKAP1L, PTGS1, SCIN, CX3CR1, MYO1F, PLD4, HMOX1, TMEM119, MNDA, CYBB, P2RY12, ACY3, ITGAM, PLCG2, FOLR2

Column: 40478_2025_2077_MOESM3_ESM.xlsx-NeuronalProteins_inh_exc-Measured_in_SD_temporal_cortex_proteome_and_used_for_cell_type-specific_iBAQ_analysis_n_250
Genes (249): SYTL5, SLC8A2, IRGC, TUBA8, NPTX1, NEK10, SV2C, FRRS1L, KRT1, GRM2, EFNA3, CLEC2L, CAMK1G, ALDH1A2, SNCB, RIMBP2, DLGAP3, SLC12A5, ATP2B3, ZBTB32, UNC13C, PACSIN1, NPTX2, NTF3, GRIN2B, HPCA, KRT6A, ATP1A3, TENM2, SYT5, RYR2, DIRAS1, MAST1, ANK1, MAL2, KRT5, PPFIA4, APOB, TUBAL3, KCNT1, CACNA1C, SLC4A10, SAA4, L1CAM, SLC32A1, BPIFB6, GABRA4, ZNF385B, RGS8, CCKBR, CPNE4, NWD2, MLIP, IQSEC3, TTC39B, NT5C1A, TUSC3, KCNA3, FSTL5, STX1A, CELF4, TRHDE, SYT13, FXYD7, GABRD, SCN10A, SYT12, SHANK1, HTR2A, RIMS3, LIN7A, CDH9, SYT16, SLC6A7, PKLR, PITPNM3, NRSN1, FBLL1, NYAP2, SYT7, ACE, LANCL3, PDE2A, PRDM13, PCLO, NPM2, HRH3, ITPKA, GFRA2, KCNJ11, DNM1, CLVS2, VWA5B2, ELFN1, KCNJ3, CABP1, RTN1, SVOP, CCDC177, INA, RGS6, STXBP5L, AMIGO1, TTC9, GAP43, GAD2, FHL2, SFN, OR56B4, SYNPR, SYT1, AGPAT2, SLC30A3, SCAND3, ICAM5, CACNG3, JPH1, NECAB2, CNGB1, ITGB6, KCNH1, ACTN3, CPLX1, CNTN5, OLFM3, PSKH2, CYGB, KRT222, KCNAB2, ACTL6B, SYN2, LRRC73, LHFPL4, GABRA1, KCNC1, TPBG, KRT16, C1QL3, TBL1Y, GRIP2, ADGRL2, LINGO2, HBD, RBFOX3, PAK3, ELAVL2, PRMT8, KCNJ4, UNC5A, GRM1, PADI4, PPM1E, SULT4A1, KIAA1549L, SLC6A17, DCLK1, CHGA, KRT7, GDA, TENM3, CHRM1, NGEF, FAM81A, KCNA4, CACNG2, SYNPO2, OSBPL10, RAB3C, RFTN1, VGF, APOA1, RAC3, GABRA5, KCNQ5, RASGRF1, ATP4A, RELN, CACNB3, RPEL1, DGKK, SCN3B, SLC17A7, COL4A1, OR51A7, CAMKV, UNC13A, GPRIN1, CBLN4, CNNM1, ACTN1, RIMS2, HCN1, RPH3A, KRT14, TBR1, PRKACG, ATP8A2, SIDT1, GABRB2, KALRN, PTPRR, GABBR2, OR2M4, PNCK, CORO6, CALB1, CHRM3, KCNB1, CYP4A11, CKMT1B, GRIN1, SV2B, CACNG8, EPHB6, HOOK1, PKP2, SH2D5, SPINT2, KERA, CDH18, ZBBX, KIT, GLS2, RAP1GAP2, CCDC184, PTPN5, CYP4X1, CPNE7, EPHX4, CACNA1B, GRIN2A, GABRG2, AGAP2, SYNPO, ARHGAP44, MIA2, PRKCE, DSG1, SYNGR3, SLC27A2, CCDC172, PTPRN, GABRB3, SLC17A6, DLGAP2, MYO1B, PRKCG, CXCR1, TUBA4B

Column: 40478_2025_2077_MOESM3_ESM.xlsx-NeuronalProteins_inh_exc-Measured_in_SD_dentate_gyrus_proteome_and_used_for_cell_type-specific_iBAQ_analysis_n_239
Genes (239): CELF3, CALB2, DIRAS1, LRRTM1, YJEFN3, KCNA3, VGF, HOOK1, CPLX2, CACNG3, GABRB3, KHDRBS2, GRIN1, LAMP5, BCL11B, ANO3, AKAP5, ATP8A2, GRIA1, STMN2, CACNA1E, PCLO, RPH3A, INA, NAP1L5, CAMK1G, SLC1A6, GPRIN1, PGM2L1, CLSTN2, PTPN5, DMTN, BDNF, ENC1, VSTM2L, CHGA, CHGB, RAB15, ADRA2A, SYTL5, SYNPR, SLC8A2, SYN2, FBXO41, SNAP25, SLC6A7, ANK1, GDA, EEF1A2, ADD2, RASGEF1A, CAP2, CHD5, JAKMIP1, PTPRN, SLC6A17, TUBA8, UNC13A, TMEM178B, SCN8A, HPCA, TMEM130, BSN, CPNE7, KLHL29, SLC7A14, ADAM23, CELF5, RUNDC3A, FGF13, SCN2A, OLFM1, PPFIA4, SLC8A1, PCDH8, RIN1, NPM2, STX1A, KCNIP2, CALB1, SPHKAP, NCDN, CNR1, PRKCG, PNMA2, RBFOX3, CORO6, MAL2, ELAPOR1, KCTD16, KSR2, JPH4, IQSEC3, PRLR, NRIP3, GABRB2, GFRA2, ARHGAP44, SULT4A1, PSD, CLSTN3, RIMS1, CREG2, SCN2B, CLVS2, PCSK2, RGS14, B4GALNT1, SNCB, NUDT18, DNM1, MYT1L, SEZ6L2, TENM2, CELF4, CYP4X1, STXBP1, REEP1, PACSIN1, KCNJ6, SLC32A1, PLXNA4, SRRM4, GNAL, CAMSAP3, PRKCE, SYP, SCGN, SYT5, BCL11A, DPYS, SYT1, CAMKV, GRM1, ST8SIA3, PRMT8, KCNJ3, ATP2B3, ADAM11, HPX, DACH2, CACNA1B, RAPGEFL1, MAST1, NDST3, CADPS, DLGAP1, ZMAT4, SH2D5, GLS2, RBFOX1, CAMK2A, DYNC1I1, CAMK2B, UCHL1, LAMB1, MAP7D2, TRHDE, SLC17A7, SHANK1, KIAA0513, EPHA7, PCDH19, ENTPD3, SLC12A5, GABRD, GABRA4, RYR2, NEFH, ATP1A3, FABP3, FGF12, JPH3, GRIN2B, HPCAL4, TTR, GRIK2, CPLX1, SDR9C7, FRMPD4, FRRS1L, CACNG8, NEUROD2, RASGRP1, CRACDL, NAP1L3, DGKB, NRXN3, GAD2, TRIM32, CPNE4, SPTBN4, RAB3C, SCG2, STXBP5L, TIPE3, RAB3A, KCNA4, GABRA1, FBXL16, GABBR2, CALY, SYN1, ACTL6B, SMPD3, RAB3B, KIT, ICAM5, SLC30A3, NPTXR, CAMKK1, NPTX1, PDE2A, SYNGR3, NECAB2, RIMBP2, ST6GALNAC5, CKMT1B, AP3B2, GABRA5, VSNL1, PAK3, CACNG2, GAD1, SLC4A10, SYT7, ERC2, GABRG2, PNCK, CNTNAP2, SPTBN2, ELAVL2, L1CAM, SCN3B, CHRM1, GRIN2A, CRABP1, PHYHIP, GRM2

Column: 40478_2025_2077_MOESM3_ESM.xlsx-OligodendrocyteProteins-Measured_in_SD_temporal_cortex_proteome_and_used_for_cell_type-specific_iBAQ_analysis_n_54
Genes (54): OPALIN, CRYAB, LRP2, TMEM63A, TSPAN8, MBP, ASPA, NDRG1, TF, KIF19, ENPP2, MOG, CA2, CLDN11, CNTN2, HSPA2, ERMN, PLP1, FOLH1, SUN2, MAG, MOBP, DOCK5, PI16, LPAR1, CNP, NINJ2, S1PR5, KRT9, GPR37, CDK18, CMTM5, PIP, ACTBL2, TTYH2, SCD, TPPP3, CD9, ANLN, HAPLN2, ITGA2, CDC42EP1, CLMN, HSD11B1, CARNS1, ABCA8, ABCA2, EFHD1, CYB5R2, QDPR, CLDND1, TSPAN15, CA14, VWA1

Column: 40478_2025_2077_MOESM3_ESM.xlsx-OligodendrocyteProteins-Measured_in_SD_dentate_gyrus_proteome_and_used_for_cell_type-specific_iBAQ_analysis_n_14
Genes (14): OPALIN, MOG, CLDN11, TF, BTBD16, SCD, ASPA, MAG, CNDP1, ANLN, CDK18, HAPLN2, PLP1, KLK6

Column: 40478_2025_2077_MOESM4_ESM.xlsx-SD_TC_DAP-gene_symbols_or_id
Genes (2090): PIP5K1C, VAMP5, SLC27A4, DTNA, UBE3A, LINGO2, LPCAT2, PDPR, OGA, GABRA3, A2M, HP, HDAC6, PEPD, NNT, USP47, CYP46A1, PGM2L1, ANXA4, PDE6D, ITGB1, MARK1, PON2, SNX12, MSI2, LYPLAL1, LAMC1, CCNY, ANXA11, OGFRL1, MVD, BCAS2, MAT2B, YJEFN3, HIPK2, CASK, DLG3, CHDH, PACSIN3, VTA1, PDK2, INPP4A, PITPNC1, TAB1, STRN, EIF5B, HCN1, ESD, CNNM3, BEGAIN, TP53RK, DCTN1, SYNJ1, PALS1, UNC13A, MIF, PRODH, ATP1B1, PITPNA, SMARCB1, PPP2R2B, EIF4G2, NCAN, HEPACAM, ERLIN2, OPCML, LRFN3, LLGL1, IRGQ, CASKIN1, RPL35A, HOMER1, DYNC1I2, HTT, LMAN1, TIMM23B, TPR, GCLC, RNH1, ADGRB2, GPR37L1, RIC8A, MTA2, THUMPD1, ITPKB, YWHAG, ADCY9, HCN2, ASPH, CTNNBL1, BLMH, HLA-F, SLC8A2, AK5, PHYHIP, MICU3, PRKCA, PACS1, PCNA, MTSS2, RGS7BP, FBXO41, RIMBP2, USP5, ALDH1L1, GBE1, LEMD2, ESYT1, EEF1A2, BUB3, SV2A, EPB41L1, SMYD5, AP2A1, CD81, CAPG, WDR17, SH3GL3, FHIP2A, RELA, KALRN, ZMPSTE24, RGMA, TUBA8, AP1M1, ZNF326, BIN1, AKAP12, INPPL1, EPHA4, SNTA1, TSC22D4, GMPS, LIMS1, TARS3, ATP5MK, TMLHE, RFTN2, ETHE1, ABR, PUM2, RAB3B, TJP1, RAP1GAP, PPP3CA, MRE11, IQSEC1, PDCD6IP, CAMKV, PNCK, AP3B1, ST13, AP2S1, SLC2A13, PRDX5, PLEKHO2, THNSL1, VPS53, PTPN1, PLXND1, RPS7, WRNIP1, TKT, SLC15A2, NAPB, UFD1, KCTD12, CACNA1B, PPP1R3F, AKR1E2, SLC20A2, ATP4A, SORL1, PYGB, HSPB6, ANP32B, SSU72, KYAT1, CLPB, COMT, BSN, PREX1, DEGS1, PDXK, PSPC1, GLS2, RNF170, AGAP2, HNRNPA2B1, AGPAT4, PURB, GANAB, ME3, PARVA, ACACA, TNS1, SLC2A3, SMCR8, RTN4RL2, COASY, TSC22D1, IPO5, LRIG1, WDR11, CCDC92, MACF1, ETFDH, POLDIP2, DPYSL3, TBC1D10B, VAPA, PRMT5, EIF4A3, GALK1, SNRPD2, PACSIN1, CADM2, RASAL2, TMEM143, ADD1, SEPTIN5, ALDH1L2, NDUFC2, SNX6, QKI, PFKP, DHODH, WDR37, PHKG1, JAK1, DMD, SF3B3, VAC14, CXADR, ACSBG1, FRY, ADAP1, OSBPL2, FMNL2, GNAI3, INPP1, TOR1AIP1, SRP54, RAB2A, H4C12, BAG6, NCKAP1, PAM16, ENOPH1, WDR47, SLC25A40, DDX39B, COL6A2, NDUFA10, MCCC2, GPHN, CTNND2, STXBP1, MAP1B, MRPL19, SORBS1, SYNGR1, TMED9, YKT6, KCNMA1, PECAM1, TWF1, GIMAP4, CTPS2, RAB24, PRKG1, PRKAR2B, GFM1, TNPO1, SYT12, IGLON5, CLASP2, AP3S1, PAK2, NCALD, PPCS, SMAP2, CYFIP1, HSPA5, LTA4H, DARS1, BRSK2, SKP1, ARFGAP3, NDUFA8, PFDN4, CRK, FBXL18, GSPT2, MFN2, RPLP0, RPS8, STX7, TXNDC17, PRPS1, NFASC, PAICS, TRIM3, ACSS1, DPP9, EHD2, COPS4, TST, SLC25A4, ASL, NTPCR, PRPF6, NACA, OPTN, S100B, RAB23, STARD10, STK39, OGDHL, TSC22D2, SIPA1, FSD1, SLC44A2, COMMD2, SQOR, TMEM43, COX4I1, CYFIP2, PDIA6, SCP2, SEC23B, AVL9, ARHGEF4, NDUFS8, HK2, NANS, EIF3G, YES1, TMEM178B, ASRGL1, PPP2R5A, LYNX1, NUDT16L1, OGFR, AAMP, KCNA4, ITGB4, LGI3, MYRIP, RABEP1, DGKB, ENO2, CSNK1A1, BAX, MTMR9, CNKSR2, PPM1E, MAST3, PGBD5, MCAM, EWSR1, DNM1, APOO, TARS1, PPM1L, CHRM1, AGRN, ZFYVE21, ARPIN, GCA, GNA12, WNK2, OSBPL9, TMEM63B, ADCY1, ACSL1, PCBP2, NFIX, RAB3D, POFUT1, SLC25A46, MICOS13, RASGRP2, CSDE1, SLC6A11, RAP1GDS1, CUL5, GRIPAP1, RAB3A, SORD, HYCC2, PDCD4, CLSTN1, SLC4A1, ATP6V1D, UBE2O, SLC25A13, CAT, SV2B, DNAJC5, TUBB3, ATL3, NES, BRAF, CAMK4, GAMT, GUK1, PTPRN, CDH2, FLRT3, ACTR3B, DECR1, HIBADH, ECH1, TRA2B, NUP210, RAB1B, NOP56, FDXR, AASS, MYO5A, FBXL16, TMEM192, GNG12, ATP6V1C1, LYSMD2, CSTF3, ADCY2, CLINT1, PPFIA4, ABCB1, SRC, SLC39A12, SMS, PGK1, EFNB3, MAP2, PTPN5, DDOST, SLC17A6, NDUFB8, AGPAT3, TMX1, NAGK, LSM3, EIF4A1, G3BP2, RFTN1, PLP1, DES, GGA3, SRGAP3, CRELD1, MT-CO3, PNPLA8, ELFN2, SYNGAP1, GCN1, VDAC3, PISD, PLXNB2, GNA11, SLC12A5, VPS35L, PDZD11, EGFR, IDH3A, EXOC6, TSC2, NEK7, GRB2, NDUFB5, BCAT1, ACSF2, SPR, NEO1, ATP5F1C, CMAS, TRAPPC9, SNTB1, C3, ATP6V1E1, KIAA1549L, ENTPD2, SH3GL2, MPC2, AP3D1, PPP1R21, TSLIG3B, SNAP91, ASAP1, SCN3B, PRKDC, HSD17B4, TOM1L2, RAB14, CERS1, GSN, GNAL, GLRX3, UFSP2, CLPTM1, HNRNPL, FHL1, NIT1, NDUFA3, CADPS, ARHGEF2, MTMR7, VWA1, STK32C, CNTFR, CORO1B, KLC1, DGKI, SLC25A12, DTYMK, AJM1, SHISA4, PMVK, SORCS2, PIP4K2B, VCPIP1, SEPTIN2, RRAS2, RTCB, NSF, NDUFAF2, NDUFB11, POMGNT2, KDSR, RAB11B, BAIAP2, EIF3A, UBA2, UFM1, DDX42, MT-ND1, PFKFB2, PSD3, YWHAZ, AKR7A2, SETD7, RPH3A, ACAN, HNMT, ALCAM, DDX6, RASAL1, ILF2, WDR82, DLGAP2, SLC25A3, STXBP3, SCN2B, SLC1A2, CDKL5, NEBL, P4HB, SDC4, ADCYAP1R1, CYBRD1, C2CD4C, SORBS2, PLEC, RELCH, HPCAL1, ALDH3A2, CROCC, ATP6V0A1, GMPPB, VCL, MTM1, RSU1, HNRNPH3, LAMP2, OXSR1, TECPR1, ADAM23, DHX9, YWHAH, GPM6A, MON2, FNTA, ENTPD3, MAPRE1, EGLN1, SNAP25, PSMA4, BCAN, NPTN, C1QL3, KBTBD11, SRR, TTPAL, RPS6KA2, PSMB1, ITGA1, DNAJC11, GRHPR, EI24, H2BC26, GDAP1L1, GFPT1, GPRC5B, TRIM36, GSDME, GPC1, PPP2R2D, SUPT16H, MTHFR, KIAA1217, ACTG2, MADD, SHANK1, GRIN1, ZDHHC5, STUM, DDX3X, LNPEP, C2CD2L, ATP1A3, EZR, ABCD3, ACADVL, MTPN, ATP1A1, LGALS1, ANXA2, ATPAF2, DLG2, NEK9, EDIL3, RETSAT, SPON1, TMOD2, SRSF6, TLN1, CDC42BPB, ADAR, DCTN5, GOLGA3, AKR1A1, NHLRC2, POLR1E, SMC3, WDR77, RAN, PDE4D, ERP44, ATP6V1F, PCSK1, ATP5MJ, ARHGAP12, CMBL, DCDC1, CRAT, EXOC1, KCTD16, NDUFB9, DRG2, NCS1, MAPK8IP3, PPP2R5D, DNAJC6, NXN, IGF1R, PRKCE, SNPH, RBBP4, SLC9A1, KCNQ2, MCU, UBE2Q1, PYCR3, GMPR2, AAK1, GSTM3, SLC39A11, NCEH1, HTATSF1, RTN3, DDX46, CLIC4, NHERF1, DOCK3, FSD1L, RBM12, ACP1, SMC1A, CAPN7, RAB18, FCER1G, SERPING1, DERA, PTBP1, POLE, EPB41L3, PHKA2, APOL2, BSCL2, LAMA5, ERBB4, FAM171A2, KNDC1, LMBRD2, ACOT9, GDPD1, FAAH, CKB, TOMM20, LCMT1, ATAD3A, BCAM, FBXL12, GLYR1, MYH14, NUP205, RAE1, CPT2, CTPS1, SSB, CCDC22, LYN, CD47, AFDN, VWA5A, HNRNPDL, GYS2, ITPK1, WDPCP, SNX2, PCBP1, TIAL1, ALDH18A1, SON, ENO1, RTN1, FAM162A, ALDH7A1, KIF3B, NDUFA9, MRPL3, ATP5PB, IL18R1, ARPC1B, YWHAB, RAB9A, DCLK1, SNAP23, FAM120B, CPLX2, NRXN1, PPP2R5C, CACNA2D1, SMARCA5, ASS1, NDUFS2, ARHGAP5, PMM1, AKAP5, LIMK1, MCCC1, EXOC2, LHPP, CCS, UBE2H, MLF2, HSPBP1, TMEM163, KATNAL1, AHCYL2, HARS2, TXNRD1, PHYHD1, SEMA4D, ELMO2, WASHC5, DNM1L, CHID1, KCNA2, FKBP5, ITGAM, COL6A3, ARHGEF11, SRP68, RPL27A, SNCG, DHRS7, PTPRR, MAPK9, HNRNPUL1, RPS6, ACTN1, STX12, SCAMP1, CSK, PYGL, RAB3GAP1, SGSM1, CDK5, DMAC2L, AP2B1, PUF60, TMEM275, NPTX1, STAMBP, HNRNPU, PSD, HSDL1, MSN, GLS, SART3, ADGRB1, GRIN2B, CACNB3, CNOT1, PPP6R2, HACL2, MAP6, PBXIP1, NECTIN2, MYADM, ADGRB3, GPSM1, PITPNM3, NID2, CPSF7, CTNNA1, GSS, DBNL, PRMT1, HNRNPUL2, ERLIN1, PPFIA1, BMPR2, DHRS4, PITPNM1, RPA2, MTCL3, CLTA, TMEM132B, GFUS, QDPR, SLC25A22, GRIA1, HBA2, CDK5RAP3, KHSRP, SLC25A11, LRRC73, KIFBP, ATP8A1, ACYP2, HDHD5, MAPT, TKFC, ADD2, TMX2, NDRG3, RRAGA, LMO7, PYGM, EFTUD2, SNRPE, ARFGEF2, ARAP1, DDAH1, FAHD2A, GRIA4, EIF2S3, EPN1, DNPEP, ARCN1, PLEKHA2, ICA1, CORO1A, PLPP1, CLTB, BDH1, CALCOCO1, HINT2, APRT, RAB28, SGTB, CNDP2, LASP1, CAMKK1, LCP1, IPO7, CLIC1, DHX15, HSPA1L, NDUFA13, STXBP5, BZW1, GAS7, TRA2A, NDUFB10, AP2M1, C1QC, SLC16A1, ANP32E, NTM, ICAM1, EPB41, ITGB2, RANBP6, HSPB1, PSD2, RALYL, VPS51, EIF3I, NEDD4L, PSME1, ZNF638, MAN2C1, RAB2B, DRG1, STMN3, GABBR1, MTCL2, ADAM11, TBCB, AHCY, KIFAP3, NIPSNAP1, RPS25, TGM2, ANP32A, CACNG6, PDE2A, CYB5B, DOC2A, NAPG, FUS, F3, HADHB, VPS52, IK, STOM, SH3KBP1, CPNE1, CYGB, PABPC4, VAT1L, VSNL1, NUMBL, CAVIN2, CYC1, SUCLG2, RPL4, GYG1, COL18A1, CDH11, DYNC1I1, MAP1S, NUP98, AGT, PPM1A, HSD17B10, RAB6A, EIF4G3, TOMM70, CD200, NCK2, KIF2A, MARK2, PTGR2, PGLS, SH3GL1, CNPY2, SLC60A1, SNX4, OLFM1, SYNE1, STXBP5L, TIAM2, SLK, NCSTN, RAB3C, STT3A, PRKAA2, REEP2, DNAJC24, HLA-A, MMUT, PITPNM2, TUBA1C, CADM3, PRPF40A, SLC6A9, RUVBL1, MYH10, ALDH9A1, NAMPT, EIF2AK2, ANK1, PPP1CC, NEFM, TUSC3, CORO2B, KATNAL2, G6PD, GNAO1, HNRNPK, CNN3, IVD, KSR1, RAB4B, ATP6V0D1, ALDH6A1, KIAA0513, RAP2B, SLC6A17, MPDZ, CLNS1A, RECQL, ITIH4, TBC1D15, FBLL1, SYNCRIP, GSTO1, ATIC, ERBIN, HAPLN1, SAE1, ANKFY1, PHYHIPL, TMEM160, TOP1, CNTN1, SIPA1L1, PRKCB, DNAJB4, ZC3HAV1, TDRKH, PGM3, PPT1, FERMT2, U2AF2, CACNA2D2, NAPA, CRYL1, CALR, SDC3, PHF24, BBOX1, ATP2A2, SCRN1, RUVBL2, GMPPA, RPS5, SYT1, STIM1, TSNAX, TRHDE, HK1, LINGO1, TRNT1, TAOK3, HADHA, MYEF2, ADPRS, SLC17A7, ABHD14B, SPTBN2, XPOT, LMTK3, GART, PPFIA3, HNRNPF, SH3GLB2, HACD3, NECTIN1, TP53BP2, TANC2, MRTFB, SLC25A20, ARFIP1, PRPF31, GAD1, STMN1, ANK3, MACROH2A1, TNS3, APPL2, NUP85, CAMK2B, CIAO1, FBL, HS1BP3, DDX60, MRPS23, CDC50A, ICAM5, LZIC, TRAPPC10, LRRTM4, NQO1, PNPO, SLC22A23, PDE1A, GYS1, TSC1, AP3B2, AP2A2, ATP9A, PLPP3, SLC25A23, SFPQ, ACLY, RPS4X, BCKDHA, DFFA, DCAKD, MPI, PRRT2, ATP6V0D2, RRAGC, EPS15, PRR36, VAV2, CMPK2, ETFB, AK1, MAP1A, ABCB7, TLN2, SAMHD1, PPP1R12A, GCDH, SYT7, SLC9B2, ETF1, CAB39L, RPN2, MINDY1, AGPS, SNTB2, VIM, RASGRF2, PRPF8, DDX17, PLGRKT, VPS4B, SND1, SNX18, TMEM126A, NRCAM, KATNB1, DNM3, CDC42EP4, SERPINE2, CPNE6, XRCC5, MINK1, ACIN1, ACSS3, HKDC1, CANX, DLGAP3, RRAS, PLXNB1, CPT1A, RAP2A, MGST1, AP1G1, NUP93, NARS2, SSR4, HADH, NCKIPSD, RUNDC3A, SLC4A10, TOP2B, AIDA, CRACDL, HVCN1, HDAC2, MLEC, CSRP1, DIABLO, AKR1B1, MTX2, GGT7, TK2, ABLIM1, CADM1, DLAT, PA2G4, RAB1A, PLCH2, SRSF1, PFN1, ITPKA, MTMR1, PCDH1, ABAT, MPC1, IMPDH2, ITGA6, SRSF7, PPIB, SRRT, TAPBP, DIAPH1, WASF1, GSTP1, TTLL12, RAB15, EIF3E, PPFIA2, NOP58, ITGA7, SRSF3, SLC14A1, SH3BGRL3, DAD1, COL4A2, SAMM50, AP3M2, PEBP1, CIAPIN1, RPL14, ITIH5, PTPRG, CDK16, HECW2, NUMA1, MPRIP, GOT2, RTRAF, EPHX1, BRSK1, CCDC18, LAMB2, ARFIP2, DPP3, HBB, SF3A1, ACO1, MRI1, GDAP2, LPCAT4, CARS2, HIP1R, DDR1, ARHGAP39, CYRIB, FBXO21, H3-7, NCBP1, GNAS, ITGB8, PTGDS, PCYOX1L, RAB8A, CNRIP1, DIRAS1, STX1A, SLC2A5, HSD17B8, LRPPRC, COTL1, PAFAH1B3, MYDGF, LMCD1, IQGAP1, STAT1, ARVCF, KIF1A, PGM2, PRPSAP2, OMG, RBM39, CHCHD6, LARP1, SLC25A14, PAK3, SLITRK1, CA11, SYN3, DMXL2, SSBP1, HSPA12B, ERAP1, SLC25A27, SLC3A2, FCSK, UFL1, ARMCX3, HIBCH, CRTAC1, MAP2K1, ACTN4, INA, CALD1, PTK2B, FUBP1, VAT1, CA1, SBDS, ARL3, TALDO1, NME3, TNC, MT-ATP6, PCYT1A, SRP14, UBE2N, ARHGEF7, ILF3, PRKAR1A, PLCG1, AK3, TPD52L2, ENTPD1, NUP155, TARDBP, CTSD, TSPAN7, GRIA3, CEPT1, SLC1A3, STAM2, PRKCD, TRIM28, SPECC1, ADD3, PDLIM5, OPLAH, PADI2, UCHL1, SPART, PRUNE1, CYLD, APLP1, ATPAF1, MAPK10, SCARB2, TFRC, PEX5L, COPS7B, ABCE1, PRDX1, JAKMIP1, RHEB, GRM2, UBE2L3, CAMKK2, ROCK2, MBOAT7, SCRIB, CENPV, CSTB, PTAR1, ATP8A2, CUL3, ACOX3, ARFGEF3, PNPT1, ABHD12, RAB35, STON2, ASAH1, IPO9, LRFN5, CAB39, RAPGEF2, ACADSB, GOPC, EXOC5, PLCXD3, GPS1, CD44, OAT, PLEKHA1, AMPH, GSPT1, CAP2, AGK, LIN7A, SCAI, UBE4A, LRRC57, RRM2B, NECAB1, EHD1, SHMT2, PDE12, UMPS, KLC2, FRRS1L, NUDT16, GAP43, FGB, PDIA4, HSPG2, GABBR2, DNAJC19, PSMD5, SLC25A1, ABCA2, SCAMP5, PPP1R9A, STT3B, LIPA, BPNT1, KCTD21, MBLAC2, ATP5PD, ANXA5, SLC25A6, PGD, EIF3D, STUB1, SERPINB6, SEC24B, PHLDB1, HNRNPC, ATP1B3, TMOD1, CAD, CAV1, TXNDC5, HBD, RPS23, ARHGDIA, PARP1, FLNB, DPY19L1, UBE2V1, STARD7, MLC1, NAP1L4, NIBAN2, APEX1, LZTFL1, CEP170B, ANK2, CADPS2, SMU1, DLG1, FARP1, EIF3H, TESC, WLS, SBF2, PAK1, WASHC4, NUAK1, PCK2, PICK1, MAP4K4, FLOT2, DDX5, DAG1, RO60, ARRB1, VAMP2, GNB4, RGS6, KCNAB2, GTF2I, HEBP1, IRAG1, HMOX2, FARSA, LAMP5, ABLIM2, EIF3L, AHNAK, NAP1L1, POLR2B, RASGRF1, S100A1, NTRK2, CACNG2, AKT3, SVIP, OPA1, FAM120C, CCAR1, LMTK2, GNG3, FIBP, MTX3, RPAP3, APBB1, DAAM2, MAP2K2, FBXO2, XPO1, ALDH1A1, SACK1H, ENDOD1, KIAA1549, VDAC1, FABP5, NUB1, RNPEP, MCTS1, RPN1, CLTC, HINT1, ERMP1, PTPRS, ACADM, CC2D1A, KIF5B, PPP2R5B, UEVLD, VGF, ABI2, RAB11FIP5, CAMSAP2, QPRT, DDAH2, GGH, CA4, HNRNPM, MAT2A, TTC7B, GNAI1, LIN7C, SYPL1, DDX1, SFXN1, ESYT2, SLC38A3, VAPB, PPP2R1A, STS, EIF3B, NSFL1C, HYOU1, CHCHD3, TBCC, RBM12B, IMPACT, TCERG1, TBCK, EPHX2, CISD1, RMDN1, WDR7, PTRHD1, KIF5C, SLC24A4, TMT1A, WDR1, ATP5F1A, ATP2B2, ANO6, RAC1, PDPK1, PRPS2, SLC7A10, HNRNPAB, SEPTIN10, TRIM25, NT5E, ATCAY, NADK2, ADAM22, SCN2A, PPIA, TSG101, NF2, SUGT1, NPEPPS, PDK3, SNX30, STX1B, TOMM40L, PRRT3, RANBP9, VIPAS39, SEC13, RALA, MYO3B, MYO1C, HSDL2, NDUFA6, BTN3A3, FAIM2, CDH18, NUCLEOLIN, HNRNPD, TPM3, STX4, TNIK, FAM131B, PABPN1, STAT3, CUL4B, SEC11A, TUBB2A, CALB2, FLNA, GDI2, COPE, TMEM121B, UBQLN2, SWAP70, ARPC2, THY1, EXOC8, AQP4, GPNMB, RPS3, CACNA1E, PRRT1, IMMT, CACNG3, CIT, WDR13, AIFM3, ADCY8, NEFL, BCAR1, CAPNS1, AGPAT5, SF3A3, MAP2K4, SEC14L2, IFIT1, TP53I11, RALY, COXFA4, EHD4, NOS1, PDIA3, CDH20, IARS1, TSN, OGT, WASHC2A, NONO, EEF2, ASPHD2, SPTBN4, SVOP, SHANK3, OSGEP, ARHGAP32, MINDY2, EPB41L5, GGT1, ECHDC1, RPL7A, BROX, APP, PDE1B, PRKCG, GNA13, FKBP2, USP14, NGEF, DLGAP4, GPRIN1, DNM2, PODXL, SELENBP1, ARFGAP1, NRBP2, HP1BP3, CBARP, ATP6AP1, SF3B1, PGK2, HTRA2, CRKL, DARS2, GABRG2, NUDCD2, SLC25A18, GJA1, SMARCC2, DMTN, EIF2S2, HNRNPR, APOE, PFN2, ALDH2, TXNDC12, ALB, TAGLN, DYNLRB1, CDC5L, ITPR1, SLC7A11, FN1, NUP107, ASTN1, ARL1, SNRNP70, NPTXR, UTRN, NFS1, DSTN, IDH1, ARF4, ATL1, LUC7L2, GPI, DBN1, UBXN6, RAD50, SRI, DOCK1, CHD4, IGSF8, RBP1, PRDX4, MTARC2, AK2, PHGDH, LAMA4, RASA1, G3BP1, ARHGEF6, GABARAPL2, LMNA, GLUL, PLXNA1, ARL8B, PSAT1, TAGLN2, CAVIN1, COPB2, MT-ND5, EIF2S1, AKR1C3, GSTM2, ATP5MG, EXOC4, SNX8, SYP, PPM1K, ITGB5, PLEKHB1, UNC119B, MYCBP2, NRXN3, ADGRL3, PREP, COPS2, CLASP1, NAPRT, CTNNA2, ATP2B1, CDIP1, SNRPD3, HSPA2, SYNM, LRP1, VPS26A, RIMS1, PTPRF, HNRNPA1, PTPRZ1, PNMA1, PSMB3, EIF3C, SLC30A3, RPS13, CAMK2A, USP31, GALE, PPA1, FLOT1, ARPC3, TAOK1, DENND4B, CA2, GHDC, SFXN3, GTPBP1, PRKAA1, CACNG8, SLC6A7, SERPINB1, RPA1, ACAA2, DENND1A, LAMTOR3, MTMR12, LAMA2, PIN1, PLIN3, RGS12, TMX4, PAFAH1B2, LMNB2, PLCD1, CPSF3, S1PR1, DPP7, PCDH7, TPP1, IGSF9B, RAB31, ISCA2, SGCD, CBR1, AGAP1, ATP6V1A, PJVK, TPPP, AGAP3, SDSL, PKP4, B4GAT1, LRRC8A, SNRNP200, SNX27, UFC1, GRAMD4, RAP1GAP2, VPS13A, LRFN1, PCYT2, PHKA1, LAMP1, FXR1, NT5C, CEND1, SCYL1, HLA-B, APOC2, MRPL37, MAGED2, HNRNPA3, SMPD3, LAP3, RACK1, RMND1, GDE1, MAL2, ACADS, GFRA2, TMEM177, ANKS1B, NEGR1, CSPG5, MAOB, FUBP3, SAR1B, CHORDC1, SYNPO, IQSEC2, PLCL1, PSMA7, PLXNA4, XRCC6, UBA6, EPB41L2, RABL6, TPI1, LANCL2, TUBA4A, DCXR, LRRC7, GRIA2, DNAJA2, VWA8, HNRNPH1, TRIO, AFG3L2, EIF3M, GFAP, SKIC8, STAT5B, ATG16L1, ITFG1, MYLK, GSTM5, MTX1, PPP1CA, PPP3R1, PI4KA, PCSK1N, HSPA6, ANKMY2, RIN1, NIPAL3, KIF21A, P2RY1, CAND1, ATP2B3, EXOC7, RUFY3, DGKZ, NTRK3, LMNB1, PC, ERC2, ITGAV, GPR158, SNX32, SPRYD4, CCDC136, NRBP1, EHD3, FAM81A, MECP2, ARHGAP26, AGTRAP, ELAVL1, PTPRN2, TPPP3, SLC1A4, CAMK2D, C1QB, RPL3, ARL6IP5, CAMSAP3, RASA3, LPP, CAMK1D, CAPN2, ADGRL1, EFR3B, MAP7D1, SLC44A5, RBM8A, RGS7, SSRP1, CAPN1, AP1B1, ACTN2, GDAP1, COMMD7, COL6A1, DLGAP1, GLO1, SLC27A1, AFG2B, GAN, ASPNAT, TJP2, GNAI2, IFIT5, ARHGAP44, RAB41, HRAS, DPP6, MAPRE3, COX7A2L, SCD5, DGKA, VPS33B, RGS14, AP1S1, ABCF1, PRPSAP1, ALDH4A1, TBC1D7, VAMP1, ACAA1, GSR, NDUFA2, SEZ6L, EIF3F, TUBA1A, PRDX6, NARS1, FGG, NT5C1A, PBDC1, SRP72, RYR2, COMMD4, KTN1, GABRA2, GIT1, PGRMC1, KCNA1, UGDH, VDAC2, VCAN, PRKN, CTNNB1, FKBP4, RPS12, ARMC8, USP7, NECAB2, OTUD7B, MYO6, PLCL2, FBP1, C2CD2, RPRD1B, GLUD1, MRAS, STIP1, PHACTR1, RAB3GAP2, KIF3A, LSG1, ALAD, DLG4, SARS2, IFT27, MFSD6, PSME2, SHC3, SHISA7, ADH5, PABPC1L2B, ME1, GCLM, ANXA1, TMEM65, VPS50, MACROH2A2, SHANK2, PSMC4, ATP5ME, ATP6V1H, TUBB4A, PGM1, CKM, ATP5MF, AHCYL1, PPIP5K2, PLCD3, CDK18, OLFM2, NFKB2, TERF2IP, BCAS3, PSMD10, PHB2, GRM3, TAGLN3, HDHD2, TPD52, PLSCR4, LETM1, CACHD1, MYL6, LRP1B, NUP54, TFAM, PPP1R9B, RTN4, FGA, CUL2, FTL, SNX5, BLVRB, COX7A2, C1QBP, SRSF10, MT-ND4, TSPO, FBXO3, CYB5R3, SNX17, SEPHS1, RPA3, GATM, COMMD10, SLC18B1, CTBP1, LRSAM1, NCDN, PNP, SIRPA, ARHGAP35, BPGM, ATG5, PEX14, MGST2, ILK, RCC2, CAMSAP1, AGL, HSPA12A, TMX3, MAPRE2, NAE1, SEPTIN6, PHKB, OLFM3, SHPK

Column: 40478_2025_2077_MOESM4_ESM.xlsx-SD_TC_refined_DAP-gene_symbols_or_id
Genes (680): DIABLO, TAB1, GSTO1, STX12, FCSK, RAB3B, U2AF2, EIF3F, SQOR, LRP1B, RANBP9, SPECC1, SLC20A2, HAPLN1, HTT, HNRNPL, SUGT1, TARS3, CHID1, ATG16L1, PPM1K, PLCH2, SNTB2, SRP54, C1QBP, SLC25A18, AGPAT3, CAB39, FLOT2, CKB, SLC2A13, EWSR1, GSPT2, GFM1, MYEF2, PHKB, SMYD5, ETFDH, GOLGA3, RGS12, GAMT, ITGB5, ITPK1, UNC119B, ZNF326, CPSF7, STK32C, PPP2R5B, HSDL1, EIF3C, CACNA2D2, P4HB, CKM, NRXN3, TFAM, CEPT1, PITPNM2, RBM39, CNOT1, JAKMIP1, TBC1D15, NECTIN2, FAM131B, NEDD4L, TCERG1, TSC22D4, GTPBP1, PLEKHO2, LAMP5, TK2, FXR1, APOL2, MTCL2, RBBP4, STAM2, EDIL3, ITGAM, KIFBP, ACTG2, RPL4, RPL27A, AGPAT5, CDC5L, FAIM2, MAP4K4, CTBP1, MAT2B, CDKL5, IFIT5, TXNDC5, POLR2B, NUP85, MTMR7, ZNF638, NT5C1A, GDAP2, MPRIP, RIC8A, PUF60, SEZ6L, COX7A2, LMAN1, PDIA4, DCAKD, AP3B1, HNRNPDL, HSPBP1, PSPC1, IK, MTARC2, PRPF6, RMND1, SNX6, TIAL1, DPP9, SCN3B, PSD3, RCC2, TP53RK, NIPAL3, STMN1, UEVLD, SLC17A6, PLEKHA2, SNX32, PABPC4, YKT6, NTM, BAX, RBM12B, PTPRG, TRIO, GYS1, INPP1, TMED9, FUS, ARFGAP3, MAPRE2, COMMD4, NARS2, ZFYVE21, HNRNPUL2, RPS3, OLFM2, AGAP1, SSB, GAN, DNM2, FAM171A2, PACSIN3, GLYR1, CLPB, PPM1L, RRM2B, SEC11A, RASGRF2, OGT, NCSTN, ARHGAP39, PBDC1, NUP210, KIF5B, FLOT1, NUB1, VWA1, NTPCR, LIPA, MTA2, SEPTIN6, CIT, PLGRKT, MYDGF, HK2, RPAP3, STAT5B, MAPK9, SND1, NUP205, SSRP1, STT3B, RAB3C, OSBPL2, PREX1, TMLHE, DDOST, RPRD1B, SUPT16H, LEMD2, FIBP, TAPBP, MTM1, LRFN3, HNRNPAB, EIF3G, SLC25A20, TOMM40L, TOP1, RASGRP2, ENTPD1, PYGL, SGSM1, PITPNM1, GIMAP4, FAM120B, UBE2H, ADGRL3, PPP1CC, EIF3L, NOP58, DRG1, SLC25A14, SRP68, PTPRN, CACNA1B, FN1, PITPNC1, POFUT1, PGRMC1, SETD7, LMTK3, ENOPH1, MCAM, PCK2, CYP46A1, ESYT2, PRPF40A, SLC18B1, SH3BGRL3, CHRM1, MIF, ARHGEF4, SEC24B, PLXND1, UFL1, DEGS1, MRE11, HARS2, PPM1A, PABPN1, UBE2Q1, HECW2, KSR1, HNRNPUL1, LSG1, RECQL, LYSMD2, TUSC3, PNCK, LIMK1, HDAC6, MYCBP2, PRR36, ADGRB1, ZMPSTE24, VIPAS39, TAOK3, FBP1, UBE2V1, RPL14, TMEM192, NEO1, RGMA, RASA3, NME3, PLEKHA1, PRKN, EIF2S1, RPL3, FUBP3, VPS33B, IDH3A, COPE, BCAT1, CMPK2, MRTFB, FBXO3, ETHE1, TSC22D2, SORCS2, CTNNBL1, NUDT16, SFXN3, GNAI3, IFIT1, LAMA2, PDE1B, DYNLRB1, PGBD5, SLC25A40, MRI1, CYB5B, BCAM, PPIP5K2, EI24, ITGA1, MINDY2, SLC60A1, DDX42, LMBRD2, MSI2, FRY, NQO1, STUB1, FAAH, LIN7A, STXBP5, ERMP1, STON2, CPSF3, P2RY1, RPS4X, TIAM2, RPS23, SLC24A4, UGDH, PRPSAP2, ELFN2, MRPS23, NIBAN2, PSMD10, ATPAF2, LMCD1, ATP9A, OSBPL9, FUBP1, LINGO2, COMMD2, ERP44, CUL5, KIAA1217, DOCK1, TBC1D7, INPPL1, VPS35L, BEGAIN, TESC, ADCY9, COMMD7, RAD50, SVIP, HEBP1, ERLIN1, KTN1, GABRA2, LYN, RPS12, SEC23B, SORL1, MAGED2, TMEM143, CAND1, STAMBP, PITPNA, PPFIA4, ACSF2, NF2, TNPO1, WDR11, CORO1B, VAV2, TRAPPC10, ADCY8, ENTPD3, GFUS, RPS8, DTYMK, SNX8, SLC6A11, FHIP2A, NXN, MGST2, EPB41L5, SRP72, AFDN, DCTN5, PDZD11, ABCE1, SLC7A10, ACOX3, SLC6A17, EIF3B, LAMA4, USP5, SMARCA5, RIN1, ATP1B3, SGCD, SF3A3, CERS1, NRBP2, FLRT3, ACADSB, PHKG1, SNX18, SH3KBP1, DARS2, DMD, PPP1R21, ECHDC1, SMCR8, PCDH7, APPL2, TMOD2, PHKA1, PLCG1, LRFN5, ISCA2, PGK2, OXSR1, UFD1, GPSM1, DPP3, PA2G4, GFPT1, H2BC26, DOC2A, IRAG1, DPY19L1, NCEH1, EGLN1, SLC15A2, DPP7, COPS7B, NDUFAF2, CTNND2, LASP1, NAP1L1, EIF3M, KCTD21, HS1BP3, MRPL3, CYGB, EPB41, RRAS2, TTLL12, DHRS4, DGKA, VPS4B, DMAC2L, PPP1R3F, ATP8A2, VWA8, RAB24, SLITRK1, LRIG1, HLA-B, EPS15, HDHD5, DHODH, NACA, COASY, PTPRF, DECR1, PPP2R2D, PDE6D, NUDT16L1, PDE12, HSPA6, GMPS, GUK1, PTPRZ1, POLDIP2, CCDC136, SEC13, LRFN1, ARPC1B, MYRIP, KIF3B, JAK1, GSDME, NFKB2, ABCB7, FSD1L, SFPQ, NAPRT, IGLON5, LRRTM4, GLS2, BROX, WDR77, AK5, BCAR1, RACK1, NOS1, ATL3, GABARAPL2, SLC9B2, PTPRR, WLS, HSPA1L, CDH18, TNIK, CORO2B, EHD4, ALDH18A1, PTPN1, BMPR2, MAP2K2, PNPLA8, NDUFA2, TMEM178B, OGFRL1, CAPN7, EFNB3, HSD17B8, DDX39B, RAB28, MTHFR, PRPS1, NFIX, TMX2, ASRGL1, CDK5RAP3, OGFR, FKBP5, SHMT2, ARL6IP5, GDE1, UBE4A, NRXN1, MRPL37, EIF4G2, DNAJA2, NUDCD2, DCDC1, SHPK, ARL8B, SBF2, C1QL3, MVD, FAHD2A, CARS2, PUM2, GDI2, PFDN4, ABCF1, ERBB4, LUC7L2, CACNA1E, NHERF1, EHD1, SSU72, OTUD7B, TRA2A, BCAS2, SLC2A5, EIF2S3, GALE, PLXNB2, ACSL1, PPFIA1, TSC2, ASPHD2, IPO7, ST13, GRAMD4, ACP1, SRC, RPL7A, WRNIP1, RAB23, SIPA1, ABCB1, CDH11, SMARCB1, SPART, KCNA1, LMTK2, ATG5, PRMT1, APP, NUAK1, EIF3H, GNA12, MTPN, TMEM177, RBM12, TMEM121B, LRRC7, RPA1, PLPP1, PURB, PPP2R2B, PRKAA2, RNF170, DDR1, EXOC6, RELA, COL4A2, PDPR, SNX2, NID2, ARCN1, USP31, OSGEP, C2CD2, MLEC, OAT, TMT1A, CAD, EPB41L1, CHORDC1, IGF1R, CA11, SPRYD4, NEK9, PCYT1A, TRIM28, KYAT1, HNRNPD, CAVIN2, ANK1, PPP1CA, LNPEP, FBXO21, SF3B1, RPS5, ITFG1, GGH, BTN3A3, GABRA3, PREP, APLP1, SON, ATP4A, NDRG3, ATP8A1, FCER1G, IMPACT, ARHGAP12, UFSP2, CNNM3, MCTS1, PYCR3, VCPIP1, AGPAT4, CTPS1, BCKDHA, UBXN6, HSPA12B, HCN2, TRHDE, VPS13A, TDRKH, NCBP1, GCN1, ELMO2, AASS, TP53BP2, TOR1AIP1, TXNDC12, SLC25A13, SLC39A11, PAM16, LAMA5, SYNCRIP, TBCK, PECAM1, UMPS, TIMM23B, TFRC, SSBP1, RPS25, PPA1, GGT1, PCBP2, TMEM160, ABCA2, NIT1, ANXA11, CAV1, PRPS2, PNPT1, ADCY2, PNMA1, MTMR12, PTAR1, STIM1, NARS1, AGPS
